Gene lists read by software from the paper's tables and supplementary files (Rummagene). Names were converted to human gene symbols, whatever the organism studied; row order is not kept.

Genes (654): MIXL1 PSMG2 GPX7 EIF4E3 OSTF1 SMARCA5 NPTX1 RAB32 CCT7 H3-3A POLR2K PIK3R1 KRCC1 CSGALNACT1 GNG2 TGFBR3 YWHAH STYK1 LPXN GSPT1 PRF1 VPS26A RBM4 S100A4 ATP5F1B RGS1 ATP5MF PSMA4 PLA2G10 COL11A2 MYL12B TOR1AIP1 LSP1 SLC25A5 MTHFD1L GATA3 IFFO2 AGL ACTR3B EPS15L1 CCDC25 PIM2 TGOLN2 BHLHE40 UBLCP1 APPL1 EVI2A SNRNP25 RACK1 YWHAZ CPNE3 RPL22L1 VAT1L EPB41L2 HIGD1A TMEM14C RHOA ZFYVE21 ARHGDIA UBE2Q2 NCF4 CPNE8 CALR VAT1 PTS TUBA4A PLEK PSMA7 ALOX5AP GLO1 DOCK10 TES HAX1 WIPF1 HINT1 GINM1 PTGER4 RPIA NCKAP1 CCL5 PSMB7 SEC61G RAC3 PPA1 TBCC PRPF40A SAP30 SOCS1 ARHGAP8 PTPRJ COLEC12 TCP1 CD79A ATP5MC3 CHMP4B MESD CD9 ARG1 CD2 PPIC ATP1B1 PRDX6 SNRPN SCOC RHBDF2 SRGN ARL2 ATP5MK PLSCR1 ANXA5 TOR1AIP2 FAS LAPTM4B RAC1 AKT1 DYNC1LI1 CX3CR1 HINT2 ARPC5 GIMAP5 LGALS1 POLR1D TMIGD2 COX5B SUB1 CAMTA1 GBP5 BCL2A1 PSAP NDUFC2 S100A3 DYNLRB1 CALM3 TMED9 TWF2 CD44 LIMS2 ATG12 ARPC5L MLF2 HOPX THAP4 FAM89B APOBR CD37 LYSMD2 ANXA2 ATP6AP2 TLN1 GSTP1 TPM4 ISCU MYO1F HLA-DMA MRPL16 ATP5PD TPRKB PSMA3 STX11 TMEM126A MAP7D3 MED10 MMP14 CCDC50 GNG5 RAB37 PLEC ROMO1 KCNN4 NUCB2 RBMS1 TIMP1 YJEFN3 RABGAP1L RAP2B GIMAP4 RGS10 PPIB CEP41 CD53 SOS2 CLTC KLF10 ODC1 MYO1G TAPBP NCF1 SSBP1 EPHX1 MAPRE1 NDUFB5 POLR2F SLIRP ADORA2A ARPC2 ME2 EVA1B TMEM37 SCD NDUFA5 NPB CCR9 PGLS CDK2AP1 UCP2 PRR13 IER5 CD40LG NDUFB2 PON2 SDHB COMMD10 IL2RA NCR3 CD82 NPM3 ANTXR2 GLRX DUSP1 TMEM109 EDF1 STMN3 SDCBP EXOSC5 DPCD ERH NIPSNAP3B SEC61B FUT7 DAPL1 XCL2 COMMD8 FHIT NDUFA11 CCL4L1 CISH MRPS21 ZNRF1 PITHD1 LCP1 YWHAE ITGB1 COMMD6 SH3BGRL3 PWP1 RCBTB1 BCL7C RALA ZDHHC18 GPR18 CAMK2N1 SQOR KLRG1 VAMP8 ENO1 CSTB LYAR PLA2G12A PKP4 RAP1B RGS2 RGS19 MRPL20 LMNA GLB1 EFHD2 SORT1 SDF2L1 RNASEK DENR S100A1 IFI16 TMED3 CD200R1L SPCS3 NDUFA3 PTPN4 TMBIM4 NKG7 CIAO2A ABCG2 GPR183 GNA15 POLE4 ATP6V0C NDUFC1 CPNE2 EIF4A1 EEF2 MMP25 CHP2 ACTR2 LASP1 MRPL34 SHISA5 TAP1 BEX3 PDK3 PYCARD MICOS10 AHCY APMAP ZGPAT NTAN1 UBXN4 ZFP36 SAV1 NDUFA1 MYCBP TMEM154 VKORC1 MRPL28 CRLF2 KCTD10 GSTO1 EMB OST4 IQGAP1 COX7A2L BSG ATAD1 COXFA4 PRKD3 CRTAP RHOG ANGPTL6 GPX1 SOCS2 SSBP4 NDUFB3 CD99 PRICKLE4 SLAMF7 CD48 COX16 TMEM50A GALNT1 UBE2F METRNL ACTN1 SNU13 STAP1 CD8A MIIP EIF2B3 MAGOH MGST3 IFI30 SUMO1 TXN SPCS1 TMBIM6 VDAC1 CAPZA2 MGST1 ACAP2 BTBD9 VCL ARHGAP5 PEX2 LTB PNPLA2 MRPS28 MAGOHB PTPN12 ADAMTSL2 COMMD3 CDC5L GABARAPL2 SELENOF TOMM22 LPGAT1 ABRACL RPS27L CDK6 PPDPF CDS2 POLR3K MRPL52 ANAPC1 RNF135 SSNA1 REEP5 STARD3NL PTMS CDV3 UQCRB PPP1CC XBP1 ANXA1 RGS18 NIBAN1 DBNL CRIP1 AKR1B1 HMGB2 RNASE4 STIM2 CDKN2D CTSC MGAT1 MRPS14 COX17 RBM38 ARID5B POMP AHR PSMB9 PRDM1 MTPN MRPL51 SARAF NOP16 SPNS1 FOS LSR PSMA1 PSMB5 ATP5MG UXT RABAC1 FCER1G MIF PLAAT3 BID GBP7 ITM2A MORF4L1 ATP5IF1 MRGPRX1 CHMP5 SMDT1 CYBRD1 ID2 HACD3 RGCC TBC1D7 SPINK2 SNRPD2 NRG4 GTF2A2 SNRPG HSPA1A ARF1 TPST2 UBXN6 NEDD8 EIF3E BCAP31 ATP5F1D MSRB2 DHRS9 NHERF1 NDUFA12 IL2RB RNASET2 STRAP SMIM15 ERGIC2 EIF3A UBE2L6 PDCD6 DDIT4 FFAR2 CCR7 GLOD5 GIMAP8 CLINT1 CAT DCTPP1 SNRPB2 TDP2 FGL2 PLP2 ZNF706 SERBP1 COPS9 CHCHD1 URI1 SPART PBDC1 COBLL1 PSMB8 PRDX1 TANC2 HEXA MKKS AK3 LAMP2 PDCD10 PGD TSLIG3C UQCR10 WDR83OS CALM2 EMC7 MKNK2 SPPL2A HOOK3 THOC7 NDUFS5 BCL2L1 ITM2C SELENOT ARL6IP5 TSPO GLRX5 GTF2H5 THRAP3 PREX1 ARF6 SMIM12 MDFIC TIFA SLC71A1 CCR5 ITGAX RAB5A TSPAN7 TARP SERP1 TNFRSF1B CTLA4 TNFRSF18 CLDND1 YWHAQ RPAP3 SELENOW UQCRH MAP2K2 CHMP2A EML4 LTB4R SFT2D1 SERPINB1 HLA-DMB NFKB1 GM2A DEGS1 SH2D1A SLC7A5 CMTM7 S100A5 CST3 LAMTOR2 SDHAF4 SPTY2D1 PPA2 TGFB1 SH3GLB1 SGPP1 TUBB4B MEF2D PHAX TMEM60 FCGR3A ATP6V0E1 SLA2 RBM28 ETFB CCDC85B TOMM6 PGK1 FABP5 TRABD JAML BLK AHNAK GADD45B IL17RA SLC9B2 SLC75A1 UQCC3 ZW10 IL7R CD4 GTF2IRD1 OCIAD2 RAB11A DDRGK1 CD151 CASP1 HMGN1 UMAD1 GABARAP NRBF2 KIF12 TM9SF3 PDLIM2 MAF TOMM7 MAP3K8 LLPH GZMA IRF1 COX5A RPS6KA3 TRAPPC5 ID3 NME1 VAMP5 CGNL1 CETN3 DUSP22 EMD CAPG KIAA1191 LST1 RORA CD8B CD47 CDC42EP3 TNFRSF4 PDIA4 SPON1 TMCO1 NDUFB6 SAG CYBA MED31 THOC2 EPM2A PTPN22 LDHB GYPC STMN1 NIPAL1 AP1S2 CD24 RAN CSNK1E DEK HSP90B1 TP53INP1 RAB5C BIRC3 S100A13 NDUFA6 RFTN1 TEK DSTN PHPT1 NDUFS6 ATP6V0B DDOST TNFAIP3 CLTB CXCR3 GLA TNFSF10 STAT4 CD38 RAB11FIP4 EIF4EBP1
Column: 41467_2024_48652_MOESM4_ESM.xlsx-Supplementary_Data_1-Unnamed_6

Genes (1573): HAX1 LY6E CKS1B EXOSC4 ID2 IL17RA H4C1 HNRNPD SFPQ IFT25 GZMA MIS18A EIF3L MANF LAMP2 CCR9 PPA2 AIMP1 CHEK2 PGAM5 FAS ACAP2 KIF18A CTBS TIPE1 ANXA5 ELMO3 PRPF31 PIN1 ATAD2 PSMB6 GART RAD21 TCF25 DUT EWSR1 TSLIG3A KRAS MND1 ARHGAP8 PLSCR1 TIMM21 ARHGDIB N4BP3 OAS1 TTK MAGED1 HAUS1 PPP1R15A MRPL40 FCGR3A MTF2 CPNE8 NHP2 AP1S2 GPR162 CENPT ST3GAL5 PXDC1 ATP1B1 ASF1B EAF2 RPF1 PLA2G10 ITGA4 VAMP4 PTGES3 MOSPD3 NOP16 DHX58 TIMM10B OAF RNMT MMS22L H2AC25 GLRX MAT2A CENPU SQLE GSTP1 IFI30 CCDC181 EIF4EBP2 FAF1 CAMK2N1 TTC39C PSMD14 SLAMF6 HIRA USP1 BCL2A1 CCDC34 RNASEH2A FNTA TXNRD2 CBFA2T3 LPGAT1 SGO2 STX11 SRSF9 CSRP2 SEPTIN8 NPEPPS LRP8 RB1 CSTB F2R ZP2 KIF5C BCL7C STAT4 ITCH TUFM CRIM1 TMEM109 SNRPE PSMC3 GLOD5 KIT HASPIN GNL3L DHX36 PPAN-P2RY11 RCAN3 NRROS CHMP4A RAN H4C12 GCDH NFIC CDKN1B CCND3 SMS POLR2K BAZ1A H2AC12 TSFM NIPSNAP2 AASDHPPT DNAJA1 B4GALT2 FOS NDC80 REL TXNIP ASH2L E2F8 PYCR2 NT5C3B LTV1 DYNLT2B ACP2 MSRB2 SYNE2 MGST1 RAB20 ELAVL1 PLD6 COPS9 NEIL3 GSPT1 BANF1 MRPS21 GIMAP1 FARS2 RPL10A DDX18 SH3GL2 KIF11 ZNF593 KDM5B RBMX RSRC1 KCNA3 RUVBL1 SFXN3 RNF125 ATP6V0B PWP2 COPA ACTR2 CDT1 LAMB1 CDCA8 PURB CALM3 BTBD9 ATP5MK KIF20A HSPA2 SMDT1 ATP2B4 CENPF PPP2R3B SNRNP25 PDCD4 EIF3A TIMCC THOC1 NCAPH UBE2T COX6A2 ARF6 AMD1 ZNRF1 REEP3 NDFIP2 TIMM8A SKA1 SMARCA5 NRBF2 LRRTM4 PKIG CD48 SH3BP1 DCAF13 JRKL SVOPL ODC1 NOTCH1 TCEAL9 SMIM11 GRAPL HAUS4 TSN EIF3E RIMKLB H2AC17 GMPR DCAKD COMMD10 PRR13 NDUFB4 MAP3K1 CDC50A HPRT1 ATP6V0E1 CEP44 GALK1 VAMP3 CDKN2AIP CD53 SHISA5 CMTM3 CMSS1 GLRX5 HSPE1 ATP8A1 EVL CDC6 TSLIG3C SAP30 ACTN1 DTL CD69 ROMO1 PTTG1 CDC42SE1 EPB41L2 GAS2L3 COPB2 SREK1IP1 CCNB2 STIP1 GAR1 DBN1 CENPP TP53INP1 SPC24 HMGN1 HSPA14 SRSF7 TUBD1 DPM2 EFTUD2 SELPLG SERP1 SELENOT ESPL1 MRPL52 ORAI1 DDX21 LSM5 PGK1 FUT7 SNRPF ZNF428 GPRIN3 PTPN22 HIGD1A ARHGAP45 CD9 THEM4 RAB8B CYBRD1 TOMM7 PSMG1 CYTIP SPATA13 CRTAP RNASE4 GPR183 NDUFS1 PTAFR FHIT AUP1 LAP3 HSP90B1 TUBA4A BLNK FGL2 OLFML1 ANGPTL6 PAPOLA EXOSC5 MRPL34 RFC3 UCKL1 KCNIP3 ASB13 IQCC SERPINB1 LTB4R ANKRD35 CDK6 UQCRFS1 CARD19 FARSB CCHCR1 SLC39A1 CCT3 CDK4 DUSP6 MGST2 KIF4A MSI2 RPA3 PSMB3 VAMP5 DDRGK1 TECPR2 TRAPPC1 RBBP4 CD40LG MEFV CCP110 SNRPC H2BC12 CAPG NHERF1 HDDC2 SLC35D1 CHEK1 RAP1A LGALS1 HMOX1 PIK3CD ORMDL1 WFDC1 DDX23 FCF1 AZIN1 PSMD7 NKG7 TRIM27 SLC18A2 PTGR1 NDUFB7 PHF14 ARL8A CCZ1B SFT2D1 UBR7 CDC5L TFRC HNRNPUL2 WDR46 SRM LHB INPP4B PHGDH SLC39A5 NOL7 KIAA2013 ECT2 SMPD2 TUBA1B CRIP1 MKI67 HSPA9 ZDHHC18 SCAF11 ATP5F1D ATP5PO TRIP13 WDR55 SMC2 BSCL2 PIN4 SPSB2 H2BC15 H2AC20 MGST3 PSAT1 H1-4 NTMT1 CCR7 PLK1 GINM1 HLA-DPA1 FTSJ3 ELOC MRPL4 ARL6IP6 LSM7 CTLA4 SHCBP1 MEF2D RANGAP1 FBLN1 SAMD9 PTCRA NPB MELK NDUFB3 RPL22L1 EVI2A RAB8A COX7A2L TGIF1 MYCBP CREM PHAX TOR1AIP2 PTRH2 POLR1F PLEC APOO NFKBIE EIF2S1 HIF1A POC1A NFKBIA TCEA1 NOB1 CD4 PPDPF RRM2 NXT1 RAB34 ATIC CMPK2 WEE1 AIF1L BUD23 GNPTG IFI16 GPM6B KLF6 FABP5 IFITM3 CD99 CUEDC2 PLAAT3 PPID KDM6B SF3B5 TFDP2 NOLC1 TPRKB SPARC ACAP3 DEK MCL1 BCAP31 JPT1 CD47 CLPP UBE2C FFAR4 TMEM154 ING2 RAD51C DDAH1 SMCHD1 GRAP STEAP3 HSPH1 EGLN3 GOT2 IL7R EZR LRRC42 NUDCD2 TMEM126B BRCA2 OSTC AUTS2 EIF4A2 DUSP5 LSM2 GNA15 ERCC6L NUTF2 MCM2 DNAJC9 OLA1 ADAM19 CCND2 NPM1 TIMM50 LAPTM4B LGALS3BP ATP6AP1 H3C13 BZW2 ZFP36 COX5A DDX10 TNFRSF4 BCL2L1 MNS1 OIP5 SERTAD1 WDR35 C1QTNF12 NPTX1 SKA3 ANXA1 DDX39A FUBP1 NAA16 ANKRD46 CYTH4 RPL7L1 NUCLEOLIN GALNT1 H2AJ CKAP4 ATP5PD S100A4 RELB GCNT1 HS2ST1 ZEB1 CPNE2 NDUFA12 INCENP MYBBP1A LSM6 IL2RA SRSF11 PDIA4 HLA-DMA UBXN4 ERP29 PUM3 SEC61A1 ZCCHC9 CNTRL PPIH RFFL ANKRD10 ITM2C LXN TMEM14C TIPIN MRPL38 ETAA1 S100A10 CDK1 SWAP70 MRPL54 HELLS NDUFA10 RFTN1 PRIM1 ZNF358 ID3 PNO1 KIF2C G6PC3 CHURC1 UQCRC2 ATAD1 ATP5ME CHAF1A GADD45GIP1 TUBA1A H2BC21 YRDC HLA-A SUFU SAG NOP58 GINS2 ANKRD12 RAC3 NOP2 DDT BCL2L12 H2AC13 NDUFA7 JAGN1 SEC62 GIMAP8 VDAC3 BID RUSC1 NUP43 ARL6IP1 CD99L2 CAPRIN1 TTC38 CD34 PDLIM2 RPUSD3 NOP53 PARPBP ARPC1A PLXNB3 ZNF438 CEP83 RACK1 AKT3 DNAJB11 POLE CD27 LBR SERBP1 CIAO2A LRR1 H2BC18 AZI2 NME1 MYC HOPX XBP1 PMPCB SMIM12 RTCB IDH3G MCM7 SLC25A3 CKAP2L CXCR4 NGDN NUCB1 MRPL28 GLB1 DGKD TIMP1 DNMT1 CPSF4 PSMD11 KNL1 SLC25A5 TOMM70 RNF213 ZGPAT ANP32B ARPP19 ATP5MC2 RAB32 IL27RA STBD1 TRIO PTGER2 UBE2F NUP205 KCTD11 RCC2 CLSPN ERG MX1 DLGAP5 LCP2 PYCARD RBBP7 PSMD12 CLGN RFX2 G3BP1 MACROD1 VCP TUBB4B PSMB8 GBP5 HNRNPA2B1 NDRG2 HBA2 TBC1D10C RPL32 GSE1 EIF4EBP1 CNEP1R1 VPS25 CD37 EVA1B PA2G4 H2AX CELA1 TMPO TAP1 TUBA1C GPI ABHD10 FBXW4 CSK RGCC CMC2 PAICS GTPBP4 VDAC2 SSBP1 FBXO5 APMAP CEP152 NPDC1 PPP3CC RGS10 DCTPP1 TMEM160 PRKCQ RTP4 MYO1B PTMS CLTB LSR PHPT1 GNL3 BRD9 FOXO1 COX17 MPST HIRIP3 UTP11 CST3 CDK2AP1 PIGY SSBP4 NUCB2 ANGPT1 DEPDC1B CENPV NCF1 RPA1 PCNA HMGB2 BRD3 RNF26 MMS19 SUPT16H KPNA2 ST13 BLK SMC6 PTPA XRCC5 HSPD1 TIAM1 CENPS-CORT CENATAC PACS1 SAE1 NUDT21 HMMR CAPSL SMC1A MESD POLR2I DNAJC1 ARF3 NDUFA8 PSIP1 H3C3 SRSF10 MKKS HSD17B1 VTA1 TPR SNRPA ETFB NIPAL1 ACTL6A MARCKSL1 DOCK10 FANCD2 PNN JUND TMEM98 PSMA6 H2BC17 KLHL9 SMU1 NPR2 MAN1A1 LASP1 RRS1 DPY30 PRF1 SARAF SH2D1A TRAPPC5 GSTM3 DAPL1 LDHB CIBAR1 DDX27 UQCRB PSMB5 MRPS28 NSUN6 HDAC2 KRR1 GPR18 AADAC NUF2 FBXL15 LTB SELENOF PPIG CMTM7 GATA3 H1-3 LSM8 PCLAF NUSAP1 ADAMTSL2 PPP1CC UBE2E2 EML4 SORD ASPM NONO POLR2A SNX9 TUBG1 RGS1 AHI1 PPIA ST6GAL1 TMEM258 STAT1 HEXB CATSPERG CDC20 RBL1 CALM2 SLC3A2 VAMP8 RAP2B CETN2 ANP32E GNL1 XTBD1 POR RIDA H2AC7 SOD2 ARID5B IKZF2 RAG1 RMI2 HNRNPLL SMC4 TIMM13 CCDC86 SHE KNSTRN OTULINL DBF4 PLP2 ADA RACGAP1 H2AC21 ADM SGO1 HSP90AA1 STAT5B QTRT1 PTEN TXNL1 SAFB H3C4 PIM2 BHLHE40 ITK RCL1 CISD3 RRM1 RHOH HNRNPA1 ZNF575 CD5 GADD45G DDIT4 SESN2 BRIP1 RRP9 UGP2 BCL2 SCOC TAF13 SPAG5 CCAR1 HINT2 CNOT6L FSCN1 RAD17 ADIPOR2 PARK7 YTHDF2 CENPM CASP1 DKC1 P3H4 ARL2 SKA2 CHMP4B VTI1B PHYH ZCCHC10 NRM PRKAR2A PSMA1 PSMB9 CRLF3 GPX1 MRPL11 SLC16A7 PRPF19 SPC25 CENPH LOC728392 MYH9 GIMAP7 CST6 CSNK1E PSMB4 CDIP1 MPHOSPH10 ISOC2 ESCO2 SDF2L1 SH3BGR ITGB1BP1 SNRPA1 H3C14 SELENOO PSMG4 MRPL15 IRF7 HNRNPH1 UPP1 TPST2 PLPBP CISH RETREG1 DENND2D S100A11 KIAA0040 PVALB STAG2 HMGB3 LRPPRC GLIPR1 LMNB1 FYTTD1 CAT SNRPD3 PSMD8 GAD2 CCDC50 MAD2L1 UTP3 PMEPA1 PGD ASPSCR1 CKAP5 NRN1 RDH11 ARHGAP19 ROPN1L EIF4G2 PANK2 KRTCAP2 H1-10 MRPL42 CDKN3 CASP2 PSME2 PRKAB2 FAAP20 ANXA2 NCAPG HTRA3 TNFSF8 CCT7 RANBP1 FKBP2 MRPS16 SNRPG MIS18BP1 SLC16A1 CFAP36 UBE2L6 RNF20 RUMY1 POMP PDS5A PSMB7 B3GALT6 IFIT1B MTHFD1L PYCR3 NDUFS6 HNRNPK MORF4L2 NEK2 FKBP3 SCCPDH EPSTI1 CENPQ HLA-DMB CCNE2 PNISR TSPYL1 SPAG16 NFE2L2 SLC75A1 DDAH2 UBE2J1 SQOR HILPDA ENY2 URI1 XCL2 NFKB2 RIF1 CSRP1 IRAG2 ATP5MF CDCA3 ISCU NME4 MRPS15 RO60 SRPRB SEC61B ZNF644 RABGAP1L EZH2 GIMAP5 STMN1 NABP1 GYPC RMND5A SMKR1 SNRPD1 H4C9 RAB15 DUSP2 LMAN1 SELL NSMCE1 YWHAQ H3-3A IL2RB RFC4 LYAR VIM SMC3 PPA1 TRAT1 FIS1 RGS2 RNF19A SLA2 METRN NFKB1 CNOT12 SH3BGRL3 TTF2 SNU13 HIVEP3 HLA-DOB DENR DYNC2I2 HNRNPAB NCAPD3 UCK2 MAGOHB MAML2 NDUFAF4 HES6 MFF COMMD3 NDE1 XKR5 MDFIC TXN GNG2 LNPEP GPX7 UBE2Q2 FNDC4 NDUFA6 EPS15 RRP15 CXCR3 MDH1 AFTPH TSPAN7 UQCRQ APOL5 NDUFC2 BUB3 GCSH ALKBH5 HMGA2 THOC7 TMIGD2 FBL EMC6 ANAPC13 CENPW PEBP1 TICRR SET UBXN6 BORA SND1 NME1-NME2 SPCS2 VBP1 GRAP2 GRWD1 TERF1 TWF2 DHRS9 RBM39 SPATA24 MSH2 TNFRSF18 NDFIP1 KRIT1 HSPA1A RP9 RAD50 XRN2 GSTM2 CTDSP2 ZFYVE21 MAN1C1 PARP1 VAT1 BOLA3 HMCES LRRC45 RBM17 HTATSF1 RNASEH2B NCF4 H3C7 ARID4A TLN1 SUZ12 BIRC5 RAC1 GKAP1 MAPK1 MYO1G RAD54L JAML LYSMD2 UBE2A ZNF148 BATF ARPP21 B9D2 MCM4 HYPK PSMD13 BRCA1 PGRMC2 THEM5 TVP23A ACAT1 NOD1 OXCT1 GIMAP4 RGS18 ERH PPP1R16B EPS15L1 MCM5 PFAS RSU1 NR1D2 CKS2 HINT1 ORC6 POLE3 BCKDK GM2A EEFSEC RGS16 PSME1 MRPL14 LPXN WDR74 SLC29A1 EMB NDUFB6 GSTK1 PJA2 AHSG CISD1 TOP2A OSTM1 NUP62CL AK3 DNAJA2 RAB37 TNFRSF1B SLC71A1 ATOX1 KLF2 CEP70 JAK3 REXO2 TRAM1 RWDD1 EIF2AK2 HEBP1 CINP COX20 FFAR2 HNRNPA3 VCAN FRRS1 SELENOP MZT1 GDI2 TOX PROM1 UCHL1 SPPL2A STARD3NL MAGOH BUB1 LSP1 NDUFC1 ARHGAP11A AHCY RIN3 RBPMS2 SACK1D AURKB GADD45B TIMM9 WDR43 ARG1 LY6G6D NSD3 PRDX6 RILPL2 IER5 THEM6 SOX4 VPS4B SRSF6 PABPN1 CD82 COTL1 HOOK3 HPF1 TMEM256 VRK1 PSMD1 TRA2B CDCA5 SIAH2 JOSD1 TIMP2 TSPO CBX3 MAF MIXL1 SUMO2 PTGER4 ARL3 HSBP1 GBP7 LRRC59 RHEB RTF1 PGAM1 CXXC5 ZFTRAF1 DSTN PHB2 AURKAIP1 TMEM221 COL15A1 DNAJB4 ZAP70 CENPC TMEM254 TPM4 RHOF CDKN2D ESF1 KIF22 SKAP2 TMEM25 CHMP3 SMCO4 TSEN34 B9D1 RTKN2 COMMD8 NDUFB5 PTP4A1 PTOV1 MRPL45 NEK7 CWC22 CD8B TMSB10 NUP37 NR4A1 OCEL1 SNTB2 RALGDS C1QBP TRIM59 UBA2 ODF2 GFI1 MLF2 TMEM123 SSR1 EXOC5 CWC27 ITGB7 TUBB2A FIGNL1 GINS1 PRKAR2B YJEFN3 FKBP11 TGFB1 MRPL17 PRPF8 PBDC1 IFNGR1 UCHL3 CEP135 PON2 ST8SIA4 MYL10 PTPN4 SAMD1 RNF135 CHCHD1 AHR PSRC1 CDS2 SKIL TCP1 PURA SMURF2 APLP2 HNRNPR CCDC85B METAP2 ABCG2 LMO4 MED29 CD2 SFR1 SF3A2 LY75 MRPS18B DCK DSN1 CD38 DDB1 POLR2F YWHAE PIK3R1 KIF12 BUB1B NDUFAB1 CEP55 CBX5 CD320 H4C6 MRPL16 IRF1 UTP18 TNF MROH6 NAP1L1 GMNN SLC35A1 ACAT2 CLDN10 LIPG GNB2 MCM10 HSPA5 ACAA2 KCNMB4 KLF9 NIFK ZBTB1 STK26 PABPC3 EXOSC2 TIMM17A ITGAL XPO1 TMEM87A FAM89B ABCB1 CCNB1 AUNIP EIF2A SERPINB6 RBM25 TOMM40 MRPL12 SRA1 NENF HAUS8 POLE2 ENDOG MTHFD2 LST1 RIBC2 PEX3 NDUFS4 FHL1 VDAC1 RBBP8 UBP1 HACD3 SRSF4 FAM110A GLUL BIN2 NFATC2IP CD44 MRPL51 SEPTIN6 TMEM52 RAB43 H2AC16 ATP6V0A4 CENPK RNF130 COA3 MLLT3 SYCE3 EMD H1-1 JCHAIN MCM6 POLR1C RBM38 CD200 HP1BP3 JADE1 SARNP ARL4A MGAT5 RBM43 BIRC3 RNF187 TNFAIP3 DHDDS AKR1B1 RORA DUSP22 SDAD1 EEF1E1 SSNA1 PTPRJ KCNQ2 PSMB1 TARP CD24 PYGM GBP1 CCNE1 E2F1 EXOSC8 CUTC LSM3 NASP RPS19BP1 ZG16 NFATC1 SMYD2 TIPE2 HMGA1 ISG15 TAPBPL PIBF1 MICOS10 APEX1 CD200R1L NUCKS1 GINS4 GNG3 TTF1 IFNAR2 CTSC TMBIM4 CYB5A CCL5 NPM3 TST HES1 ZWINT YPEL3 STRBP CENPA MCTS1 CD8A CD164 NFKBIB KHDRBS1 ALYREF DPEP3 MRPS17 H1-5 FXYD6 HAT1 S100A13 UCHL5 EPHX1 PRPS2 BCL11A NUDT2 COL11A2 CCNA2 HGH1 GPR65 ALG13 CHP2 ULK4 CCR5 UQCC2 DNASE2 RESF1 ANAPC11 HMBS ABCA5 RASGRP2 KCNN4 MAD1L1 SOCS1 EMC3 PHB1 CALR PDLIM4 NDUFA2 CCDC22 TOB1
Column: 41467_2024_48652_MOESM5_ESM.xlsx-Supplementary_Data_2-Unnamed_6

Genes (14): GATA3 CD44 CD8B GZMA ID3 AHR IL2RB CD4 CCL5 NKG7 CX3CR1 CD8A TNFRSF4 TNFRSF18
Column: 41467_2024_48652_MOESM7_ESM.xlsx-Figure_6C-Unnamed_3

Genes (8): NCF1 CCL5 DAPL1 FCER1G RAB37 SRGN CX3CR1 CD8A
Column: 41467_2024_48652_MOESM7_ESM.xlsx-Supplementary_Figure_7d-Unnamed_7

Genes (12): CCL5 PLEK DHRS9 CST3 NCF4 RAB37 NCF1 CXCR3 LST1 FCER1G SH2D1A DAPL1
Column: 41467_2024_48652_MOESM7_ESM.xlsx-Supplementary_Figure_7d-Unnamed_8

Genes (12): CCL5 FGL2 GNG2 GNA15 DAPL1 CXCR3 ITGAX PLEK IL2RB GZMA ANXA5 LST1
Column: 41467_2024_48652_MOESM7_ESM.xlsx-Supplementary_Figure_7d-Unnamed_9

Genes (11): NCF4 ITGAX SH2D1A RNASE4 S100A4 STAT4 PLEK NKG7 IL2RB GZMA SLAMF7
Column: 41467_2024_48652_MOESM7_ESM.xlsx-Supplementary_Figure_7d-Unnamed_10

Genes (12): IFI30 STAT4 IL2RB PLEK SH2D1A SLAMF7 STAP1 GIMAP4 CD48 ARHGAP5 APOBR STYK1
Column: 41467_2024_48652_MOESM7_ESM.xlsx-Supplementary_Figure_7d-Unnamed_11

Genes (15): CCR5 STAT4 STYK1 LCP1 IL2RB MYO1F NKG7 CD48 S100A4 PRF1 EMB METRNL UCP2 TNFRSF1B SLAMF7
Column: 41467_2024_48652_MOESM7_ESM.xlsx-Supplementary_Figure_7d-Unnamed_12

Genes (10): IL2RB CCR5 PIM2 TANC2 CRIP1 MYO1F SLAMF7 NKG7 PRF1 STAT4
Column: 41467_2024_48652_MOESM7_ESM.xlsx-Supplementary_Figure_7d-Unnamed_13

Genes (8): EMB MYO1F NKG7 PRF1 GIMAP4 CD48 ITGAX CTSC
Column: 41467_2024_48652_MOESM7_ESM.xlsx-Supplementary_Figure_7d-Unnamed_14

Genes (7): STAT4 NKG7 EMB CD48 MYO1F LCP1 GIMAP8
Column: 41467_2024_48652_MOESM7_ESM.xlsx-Supplementary_Figure_7d-Unnamed_15

Paper: PMC11102460
